Paper: PMC12620426
Gene lists read by software from the paper's tables and supplementary files (Rummagene). Names were converted to human gene symbols, whatever the organism studied; row order is not kept.

Column: Table1.xls-Table_S7-Table_S7_Aripiprazole_-associated_targets_were_retrieved_from_the_ChEMBL_database
Genes (185): ACADL, ADORA2A, ARPC1B, BABAM2, BCL10, BCL2L1, BCL6, BID, C1R, C2, CASP3, CBX7, CCL19, CCL2, CCL20, CCL22, CCL3, CCL4, CCL5, CCR3, CD274, CD33, CD44, CD70, CD83, CDH5, CDKN1A, CEBPB, CES1, CFB, CLDN5, CNR1, COMT, CREB1, CREB5, CREBBP, CRMP1, CSF1, CSF2, CSF3, CTAG1B, CX3CL1, CXCL1, CXCL2, CXCL3, CXCL5, CXCL8, CXCR5, CXCR6, CYBB, CYLD, CYP2D6, CYP3A4, DDR2, DDX50, DNAL4, DNMT3A, DRD2, DRD3, DUSP4, DUSP6, EBI3, EGR1, EGR2, EGR4, ELANE, ELAVL2, ETS1, EXOC2, F2RL1, FEZ1, FN1, GABRB1, GAGE1, HBEGF, HTR1A, HTR2A, HTR2B, HTR2C, ICAM1, ICAM3, ICAM4, ICOSLG, IFNB1, IFNG, IFNGR1, IFNL2, IKBKE, IL11, IL1A, IL1B, IL1R2, IL1RAP, IL1RAPL2, IL23A, IL24, IL2RG, IL32, IL33R, IL4R, IL5, IL6, IL7R, INPP5D, IRAK2, IRF8, ISG20, ITGA2, ITGA5, KCNH2, KCNJ3, LIF, LRRN3, LTA, LTB, LYN, MAOB, MAPK6, MAPKAPK2, NFKB1, NFKB2, NFKBIA, NLRP3, NOD2, NOS2, NPDC1, NT5E, NTM, PCNA, PDCD1LG2, PDGFC, PDP1, PLAU, PLAUR, POU2F2, PRG2, PRKACA, PRKCD, PRL, PRODH, PSMC6, PTGS2, PYCARD, RAB3A, RASD1, RELB, RIGI, S100A7, SAA1, SAE1, SBNO2, SERPINB2, SH2B2, SLAMF6, SLC6A4, SLCO2B1, SLIT3, SMAD3, SOCS1, SYT17, TAB1, TACR3, THBD, THBS1, TICAM1, TLR3, TLR5, TNF, TNFAIP3, TNFRSF10B, TNFRSF10C, TNFRSF11B, TNFRSF12A, TNFRSF14, TNFRSF1B, TNFRSF8, TNFRSF9, TNFSF10, TNFSF12, TNFSF15, TNFSF18, TUBB2A, VEGFA, WEE1, ZNF354C

Column: Table1.xls-Table_S8-Table_S8_Lansoprazole-associated_targets_were_retrieved_from_the_ChEMBL_database
Genes (65): ABCA1, ABCB1, ALPL, APOE, AQP4, BCL2, C1QA, C1QC, C4BPA, C4BPB, CASP3, CAT, CFI, CGB3, CXCL1, CXCL8, CYP1A1, CYP1A2, CYP1B1, CYP2C18, CYP2C19, CYP2C8, CYP2C9, CYP2E1, CYP3A4, CYP3A5, EGFR, FAS, FASLG, FGF2, FGF21, GAST, GSTP1, HAMP, HMOX1, IFNG, IL10, IL1B, IL6, KEAP1, LHB, MAPK1, MAPK3, MAPT, MPO, NFE2L2, NFKBIA, NR1H2, NR1H3, NR1I2, PHOSPHO1, POMC, PTGS2, RELA, RETSAT, SERPING1, SHH, SLC22A2, SLC22A6, SLC22A8, TGFA, TGFB1, TNF, TP53, UGT1A1

Column: Table1.xls-Table_S9-Table_S9_intersecting_genes_between_aripiprazole_and_JIA
Genes (43): BCL2L1, CASP3, CCL20, CCL3, CCL4, CCL5, CCR3, CD274, CD44, CDKN1A, COMT, CREBBP, CSF1, CSF2, CSF3, CX3CL1, CXCL1, CXCL5, DNMT3A, DUSP6, ELANE, FN1, HTR2A, ICAM1, IFNB1, IL23A, IL4R, IL5, IL7R, KCNH2, LIF, NFKB1, NFKBIA, PRL, SAA1, SMAD3, SOCS1, TACR3, THBD, TLR3, TNFAIP3, TNFSF12, VEGFA

Column: Table1.xls-Table_S10-Table_S9_intersecting_genes_between_lansoprazole_and_JIA
Genes (31): ABCA1, ABCB1, ALPL, APOE, BCL2, CASP3, CAT, CXCL1, CXCL8, CYP2C9, EGFR, FAS, FASLG, FGF2, GSTP1, HAMP, HMOX1, IFNG, IL10, IL1B, IL6, MAPK1, MAPT, MPO, NFKBIA, POMC, PTGS2, RELA, TGFB1, TNF, TP53
